Paper: PMC11171711
Source: Rummagene, which extracts columns of genes from supplementary tables. Genes are given as human symbols even where the study used another organism, and not in the table's order.

Column: cells-13-00898.nxml-Table_2-HDFs
Genes (6): SAMHD1, DCAF1, TRIM32, KAT2B, EP300, SIRT1
